Source: Rummagene, which extracts columns of genes from supplementary tables. Genes are given as human symbols even where the study used another organism, and not in the table's order.

Genes (42): ARID1A ARID2 ATF7IP ATM BRAF BTK CDC73 CDH10 CDKN2A CIC CLIP1 CMTR2 CTNNB1 CUX1 EGFR EPHA7 EZH2 FAT4 FLT4 KDR KEAP1 KMT2C KRAS LRIG3 LRP1B MAP2K1 MB21D2 MGA NCOA2 NF1 NRAS PBRM1 PIK3CA RB1 RBM10 RET RGS7 SETD2 SMARCA4 STK11 TP53 U2AF1
Column: DataSheet2.xlsx-Supplemetary_Table_5-Supplemetary_Table_5_The_comparison_of_mutation_rates_of_driver_genes_between_high-_and_low-risk_groups_in_the_training_set
Caption: Click here for additional data file

Paper: PMC9081571
